Gene lists read by software from the paper's tables and supplementary files (Rummagene). Names were converted to human gene symbols, whatever the organism studied; row order is not kept.

Genes (15): CXCL1, CXCL10, CXCL11, CXCL12, CXCL13, CXCL14, CXCL16, CXCL2, CXCL3, CXCL5, CXCL6, CXCL8, CXCL9, PF4, PPBP
Column: v1.xml-Table_1-A_CXCL_family

Genes (5): CXCR2, CXCR3, CXCR4, CXCR5, CXCR6
Column: v1.xml-Table_1-Unnamed_3

Genes (8): CCL2, CCL5, CCR2, CCR5, CXCL1, CXCL12, CXCR2, CXCR4
Column: v1.xml-Table_2-Gene; v1.xml-Table_3-Unnamed_0

Genes (6): CCL5, CCR2, CCR5, CXCL12, CXCR2, CXCR4
Column: v1.xml-Table_4-Chemokine_Target

Paper: PMC2907742
